Paper: PMC11903163
Source: Rummagene, which extracts columns of genes from supplementary tables. Genes are given as human symbols even where the study used another organism, and not in the table's order.

Column: v1.xml-Table_1-Change_in_DRG_mRNA
Genes (6): ELK1, ELK3, ELK4, SRF, STAT1, STAT3
